Source: Rummagene, which extracts columns of genes from supplementary tables. Genes are given as human symbols even where the study used another organism, and not in the table's order.

Genes (100): HDAC2, RRP1B, RFC3, EVX1, CDC25A, CCDC15, HROB, UNK, RRM2, CASP2, PKMYT1, SPATA16, RAD51, RAD54B, DBF4, FANCA, TEDC2, TROAP, RFC2, ZNF282, CDC6, POLE2, MCM5, POM121, EZH2, MCM10, ZNF682, VRK1, DNMT1, EHMT2, TERT, TIMELESS, VAV2, GPC2, ORC6, MCM4, GINS2, H2AC8, ORC1, LIN9, XRCC2, CENPK, NCAPG2, KLK14, CENPM, FANCI, RECQL4, BRME1, NVL, ZNF492, LRFN4, RFC4, FANCD2, CDAN1, EME1, KNTC1, ADAD1, DTL, PAXIP1, TOP3A, ILF3, POLA2, SGO1, PUS7, POLE, TICRR, PPP4R3C, TONSL, PARPBP, GINS1, FAM111B, PABPC1, FANCC, SOX1, FANCG, BUB1, C5orf34, CHAF1A, CHTF18, NOP56, NT5C3A, ATAD5, RUMY1, EFNA2, HNRNPA3, MCM7, C18orf54, BRIP1, DOT1L, ZWINT, RAD51AP1, CEP72, EXO1, HASPIN, TRIP13, CDC45, ATXN2L, HELLS, TRIM27, PRIM2
Column: 41467_2020_20474_MOESM4_ESM.xlsx-Supp_Data_1-Supplementary_Data_1
Caption: We identified **1**  Supplementary Data 1

Paper: PMC7794223
